Paper: PMC548355
Gene lists read by software from the paper's tables and supplementary files (Rummagene). Names were converted to human gene symbols, whatever the organism studied; row order is not kept.

Column: gki210.nxml--Gene_name
Caption: spliced, cassette exons with predominant expression in the brain was assembled for this study. **Table 1**  Brain-enriched alternatively spliced exons examined in this studyACVR2ANK1ATP2B4BAIAPBIN1CACNCB1CLTBDCAMKL1DLG1DNM3EPB41L1EPB41L3EWSRFHL1GABRG2GRIN1KSRMAGMYH10NF1PTPB2PTPRFSCN8aSRC
Genes (19): ACVR2A ANK1 ATP2B4 BIN1 CLTB DCLK1 DLG1 DNM3 EPB41L1 EPB41L3 FHL1 GABRG2 GRIN1 KSR1 MAG MYH10 NF1 PTPRF SRC
